Gene lists read by software from the paper's tables and supplementary files (Rummagene). Names were converted to human gene symbols, whatever the organism studied; row order is not kept.

Genes (68): DCAF10, KLHDC10, RPL32, RFC4, SERBP1, RPS6, EEF1A1, DARS2, PSMD7, SMU1, CBS, HNRNPDL, BCLAF1, SRSF2, RPS2, TBC1D4, DIAPH2, EIF4A2, PDE3A, HNRNPK, EPRS1, SPTSSA, DNAJA1, HNRNPA3, NPM1, SLIT2, RPL37, MSH4, VAMP2, HNRNPU, DDX17, RPL36, PSG4, FCHSD2, RBM39, DDX3X, DENND4A, RIMS1, RABGGTB, RCC1, PHACTR4, TRA2B, PRKG1, CBX6, DENND4C, SNAP47, TEX14, ID2, ZBTB37, RPL15, RACK1, NAP1L1, RPL31, PARP1, GADD45A, FUBP1, CBX5, QNG1, HNRNPA2B1, MPDU1, RORA, KLF12, SCD, MAT2A, ENOPH1, ZNF703, NFE2L2, SEC62
Column: 12864_2015_2125_MOESM18_ESM.docx-0-Additional_file_18_Comparison_of_genes_identified_by_ChIP-seq_peaks_in_this_study_and_in_RNA-CLIP_by_Hoell_et_al_9; 12864_2015_2125_MOESM18_ESM.docx-0-Additional_file_18_Comparison_of_genes_identified_by_ChIP-seq_peaks_in_this_study_and_in_RNA-CLIP_by_Hoell_et_al_10

Paper: PMC4647676
